Paper: PMC9148360
Gene lists read by software from the paper's tables and supplementary files (Rummagene). Names were converted to human gene symbols, whatever the organism studied; row order is not kept.

Column: 12672_2022_Article_495.nxml--Gene
Caption: to identify 11 PRGs associated with OS in TCGA-PAAD patients (P < 0.05) (Table **3**)  Tree diagram of univariate Cox regression between PRGs and prognosis of PDACNLRP2CASP8PRKACANLRP1PYCARDPLCG1CASP1GSDMCIL18AIM2CASP4
Genes (33): AIM2, CASP1, CASP3, CASP4, CASP5, CASP6, CASP8, CASP9, ELANE, GPX4, GSDMA, GSDMB, GSDMC, GSDMD, GSDME, IL18, IL1B, IL6, NLRC4, NLRP1, NLRP2, NLRP3, NLRP6, NLRP7, NOD1, NOD2, PJVK, PLCG1, PRKACA, PYCARD, SCAF11, TIRAP, TNF

Column: 12672_2022_Article_495.nxml--ID
Genes (11): AIM2, CASP1, CASP4, CASP8, GSDMC, IL18, NLRP1, NLRP2, PLCG1, PRKACA, PYCARD

Column: 12672_2022_495_MOESM1_ESM.docx-1-Gene
Caption: Supplementary file 1 (DOCX 1933.8 kb)
Genes (5): CASP4, FASN, GAPDH, NLRP1, SREBF2
